Paper: PMC11762692
Gene lists read by software from the paper's tables and supplementary files (Rummagene). Names were converted to human gene symbols, whatever the organism studied; row order is not kept.

Column: biology-14-00054.nxml-Table_1-Standard_Name; biology-14-00054.nxml-Table_1-Official_Name_H_sapiens
Genes (18): EDA, TNFSF4, TNFSF12, TNFSF8, TNFSF11, CD40LG, TNFSF10, TNFSF15, FASLG, LTB, TNF, CD70, TNFSF9, TNFSF13, TNFSF18, TNFSF14, LTA, TNFSF13B
